Source: Rummagene, which extracts columns of genes from supplementary tables. Genes are given as human symbols even where the study used another organism, and not in the table's order.

Genes (8): ACTB INSR IRS1 IRS2 PIK3R1 SLC2A1 SLC2A3 SLC2A4
Column: ijms-25-13094.nxml-Table_8-Gene

Paper: PMC11641716
